Gene lists read by software from the paper's tables and supplementary files (Rummagene). Names were converted to human gene symbols, whatever the organism studied; row order is not kept.

Genes (20): CCL5, IFNGR1, HLA-DQB1, PSMB8, STAT3, GAPDH, HLA-DPA1, HLA-B, CIITA, HLA-C, HLA-F, HLA-DRA, HLA-G, HLA-E, PPIA, HLA-DQA1, HLA-A, HLA-DPB1, IFNGR2, STAT1
Column: main.nxml--Gene
Caption: Biosystems were used; others were analyzed using custom-made primers and probes (Metabion, Martinsried, Germany). **Table 2**  Genes Analyzed with TaqMan qPCRHLA-AHLA-BHLA-CHLA-EHLA-FHLA-GIFNGR1IFNGR2STAT1CIITAPSMB8HLA-DRAHLA-DRBHLA-DPAHLA-DPBHLA-DQAHLA-DQBCCL5STAT3PPIAGAPDH

Paper: PMC3157228
